Source: Rummagene, which extracts columns of genes from supplementary tables. Genes are given as human symbols even where the study used another organism, and not in the table's order.

Genes (8): ADH1B CHRNA2 CHRNA4 CNIH3 FAM53B H2BC5 OPRM1 RGMA
Column: v1.xml-Table_1-Genes_or_regions_implicated

Paper: PMC7810203
